Source: Rummagene, which extracts columns of genes from supplementary tables. Genes are given as human symbols even where the study used another organism, and not in the table's order.

Genes (1959): AAMP, AARS2, AASDHPPT, AATF, ABCF1, ABI1, ABT1, ACD, ACLY, ACO2, ACOX1, ACSL3, ACSL4, ACTB, ACTG1, ACTR10, ACTR1A, ACTR3, ADAM11, ADAMTS10, ADAR, ADAT2, ADAT3, ADNP, ADRM1, ADSL, ADSS2, AFDN, AGPAT1, AHCY, AHCYL1, AHR, AIFM1, AJUBA, AK2, AK6, AKIRIN2, AKT1, AKT2, ALAD, ALAS1, ALDH18A1, ALG1, ALG12, ALG3, ALG5, ALG6, ALG8, ALG9, ALYREF, AMBRA1, AMD1, ANAPC15, ANKH, ANKHD1, ANKRD11, ANKRD17, ANKRD36B, ANKRD49, ANLN, ANXA8L1, AP1M1, AP2M1, AP2S1, APC, APEX2, ARF1, ARF4, ARF6, ARFRP1, ARGLU1, ARHGAP11A, ARHGAP29, ARHGAP45, ARHGAP5, ARHGEF7, ARID2, ARMC5, ARNT, ARPC2, ARPC3, ARPC4, ASCL1, ASF1A, ASF1B, ASH1L, ASH2L, ATAD3B, ATF7IP, ATG2A, ATG4B, ATIC, ATL2, ATM, ATP1A1, ATP1B3, ATP2B1, ATP2C1, ATP5F1A, ATP5F1B, ATP5F1C, ATP5F1D, ATP5F1E, ATP5ME, ATP5MF, ATP5MG, ATP5PB, ATP5PD, ATP5PF, ATP5PO, ATP6V0A2, ATP6V0D1, ATP6V0E1, ATP6V1C1, ATP6V1D, ATP6V1H, ATRIP, ATRN, ATRX, ATXN10, ATXN2L, AUNIP, AUP1, AXIN1, AZIN1, B3GALT6, B3GAT3, B3GNT2, B3GNT5, BAG6, BAMBI, BBS1, BCAR1, BCAS2, BCCIP, BCL10, BCL11B, BCL2, BCL2L1, BCL2L2, BCL6, BCL9L, BCS1L, BDP1, BECN1, BET1, BICDL2, BIRC2, BIRC6, BLM, BLTP2, BNIP1, BPTF, BRAF, BRAP, BRAT1, BRCA1, BRCA2, BRD2, BRD7, BRD9, BRIP1, BRK1, BRPF1, BTAF1, BTF3, BUD13, C17orf58, C18orf21, C19orf25, C19orf53, C1D, C1orf74, C22orf23, C3orf38, C8orf76, CAB39, CAD, CALM1, CALM2, CALML6, CALR, CAND1, CAP1, CAPRIN1, CARM1, CARNS1, CASC3, CBFB, CCAR1, CCDC107, CCDC12, CCDC142, CCDC174, CCDC22, CCDC51, CCDC6, CCDC77, CCDC86, CCM2, CCNB1, CCNC, CCND1, CCND2, CCND3, CCNE1, CCNK, CCNL1, CCNT1, CCNT2, CCP110, CD151, CD19, CD2BP2, CD79B, CDAN1, CDC25B, CDC26, CDC37L1, CDC40, CDC42, CDC50A, CDCA3, CDCA5, CDH2, CDIN1, CDIPT, CDK13, CDK2, CDK2AP2, CDK4, CDK6, CDK8, CDS2, CDX2, CEBPA, CEBPB, CELF1, CENPA, CENPB, CENPE, CENPF, CENPH, CENPI, CENPO, CENPP, CENPS, CENPT, CENPU, CEP120, CEP135, CEP152, CEP192, CEP295, CEP350, CEP43, CEP55, CEP97, CEPT1, CERS2, CERT1, CFAP20, CFAP410, CFDP1, CFL1, CFLAR, CHAMP1, CHCHD3, CHD1, CHD8, CHKA, CHMP3, CHMP4B, CHMP5, CHMP7, CHORDC1, CHTF8, CHUK, CIART, CIC, CIP2A, CIRSR, CIT, CITED2, CKAP2L, CKS1B, CLASRP, CLPB, CLSPN, CMIP, CMPK1, CNEP1R1, CNOT1, CNOT10, CNOT11, CNOT7, CNOT9, CNPY2, COA5, COASY, COG1, COG3, COG4, COG7, COG8, COMMD2, COMMD3, COMMD8, COP1, COPE, COPG1, COPS7A, COQ4, CORO1A, COX10, COX14, COX4I1, COX5B, COX6A1, COX6B1, COX6C, COX7B, CPAP, CPD, CPNE5, CPOX, CPT1A, CRB3, CREB1, CRK, CRKL, CRLS1, CRTC2, CRTC3, CSDE1, CSH2, CSNK1A1, CSNK2A1, CSTF2, CTAGE15, CTC1, CTDNEP1, CTNNA1, CTNNB1, CTNNBIP1, CTNNBL1, CTNND1, CTPS1, CTR9, CTSK, CTTN, CTU2, CUL2, CUL4B, CWC25, CWF19L2, CXXC1, CYB561A3, CYB5B, CYB5R4, CYC1, DACH1, DAP3, DARS2, DAXX, DBF4, DCLRE1B, DCPS, DCTN2, DCTN4, DDI2, DDRGK1, DDX19A, DDX20, DDX21, DDX27, DDX28, DDX31, DDX39B, DDX3X, DDX46, DDX5, DDX52, DDX59, DENND4A, DENND4C, DERL1, DERL2, DET1, DGCR8, DGKD, DHFR, DHFR2, DHODH, DHRSX, DHX16, DHX29, DHX35, DHX38, DHX9, DIAPH3, DICER1, DIDO1, DIMT1, DIP2B, DLD, DLG5, DLST, DMAC1, DMXL1, DNAAF10, DNAJA3, DNAJB11, DNAJC11, DNAJC13, DNAJC19, DNAJC21, DNAJC9, DND1, DNM1L, DNM2, DNTTIP2, DOCK5, DOCK7, DOHH, DOLPP1, DPF2, DPH5, DPH6, DPM1, DPM2, DPM3, DPP9, DPY30, DR1, DRAM2, DRAP1, DROSHA, DSCC1, DSN1, DUSP10, DUSP22, DUSP4, DYNC1LI1, DYNC1LI2, DYNLL1, DYNLT1, DYRK1A, E2F3, E4F1, EAF1, EARS2, EBF1, ECSIT, EDF1, EEFSEC, EEIG2, EFL1, EFR3A, EGFR, EGLN1, EIF1, EIF1AX, EIF2B5, EIF2S2, EIF3F, EIF3H, EIF3J, EIF4B, EIF4E2, EIF4G1, EIF4G2, EIF5A, EIPR1, ELAC2, ELAVL1, ELL, ELMO2, ELOA, ELOC, ELOVL1, ELP2, ELP4, EMC1, EMC2, EMC3, EMC4, EMC6, EMC7, ENO1, ENY2, EP300, EPC2, EPS15L1, ERAL1, ERBB2, ERBB3, ERCC3, ERCC4, ERCC6L, ERP44, ESCO2, ESR1, ETV5, ETV6, EXO1, EXOC1, EXOC2, EXOC3, EXOC4, EXOC5, EXOC8, EXOSC1, EXOSC3, EXT1, EXT2, EXTL3, EZH2, FAAP24, FAF2, FAM117B, FAM32A, FAM50A, FANCF, FANCG, FANCI, FANCL, FANCM, FAR1, FARS2, FASN, FASTKD5, FBXL12, FBXO11, FBXO42, FBXO7, FBXW11, FCHO2, FDFT1, FDPS, FDX2, FDXR, FECH, FEN1, FERMT1, FERMT2, FGFR1, FH, FIBP, FIG4, FIP1L1, FIS1, FKBPL, FLCN, FLI1, FLII, FLT3, FLT3LG, FLVCR1, FNDC3B, FNIP1, FNTA, FOSL1, FOSL2, FOXA1, FOXA2, FOXC2, FOXF1, FOXK1, FPGS, FSAF1, FTSJ3, FUBP1, FURIN, FUS, FXN, G6PD, GAB1, GAB2, GABARAP, GABPB1, GADD45GIP1, GAK, GAL, GALE, GANAB, GAPVD1, GAR1, GART, GATA3, GATAD1, GATAD2A, GATB, GATC, GCLC, GDI2, GEMIN4, GEMIN7, GEMIN8, GET1, GET3, GET4, GFER, GFI1, GFI1B, GFM1, GFPT1, GGNBP2, GGT1, GIGYF2, GJC1, GLCE, GLE1, GLI1, GLMN, GLRX3, GLS, GMNN, GMPPB, GMPS, GNB1, GNB1L, GNB2, GNG5, GNL1, GNPNAT1, GOLGA6A, GOLT1B, GPATCH1, GPATCH8, GPI, GPR61, GPS2, GPX4, GPX8, GRB2, GRHL2, GRK2, GRSF1, GSE1, GSTM4, GSTP1, GTF2A1, GTF2F1, GTF2F2, GTF2H1, GTF2H2, GTF2H2C, GTF2H3, GTF2H5, GTF3C4, GTF3C5, GTF3C6, GTPBP10, GTPBP8, GTSE1, H1-4, H2AC13, H2AC14, H2AZ1, H2BC14, H2BC15, H3-3B, H3C11, H3C2, H4C1, HAND2, HAPLN2, HAPSTR1, HARS2, HAUS2, HAUS3, HAUS4, HAUS8, HBS1L, HCFC1R1, HDAC2, HDAC7, HEATR3, HECTD1, HEMK2, HERPUD1, HES1, HEXIM1, HGS, HHEX, HIF1AN, HIKESHI, HJV, HMBS, HMGA2, HMGCR, HMGCS1, HMGXB3, HNF1A, HNF1B, HNRNPA0, HNRNPD, HNRNPL, HNRNPM, HS2ST1, HSCB, HSD17B10, HSD17B12, HSD17B4, HSF1, HSP90B1, HSPA13, HSPA14, HSPA8, HTR7, HTRA2, HTT, HUS1, HYCC2, IARS2, ICE1, ICE2, ID2, IDH3A, IER3IP1, IGF1R, IGF2BP1, IGHMBP2, IHO1, IKBKB, IKBKG, IKZF1, IKZF3, ILK, IMPDH2, ING3, INO80B, INPP5K, INS, INTS10, INTS12, INTS2, INTS6, INTS8, IPO4, IPO5, IPO9, IPPK, IQGAP1, IREB2, IRF2, IRF2BP2, IRF4, IRF8, IRS1, IRS2, IRS4, ISCA2, ISG15, ISG20L2, ISL1, IST1, ITGA3, ITGAV, ITGB1, ITGB3, ITGB5, ITPA, ITPK1, ITSN2, IWS1, JTB, JUN, JUNB, KANSL2, KAT14, KAT6A, KATNA1, KATNB1, KBTBD2, KCMF1, KCNK5, KCTD10, KDM5C, KDM8, KDSR, KEAP1, KHDRBS1, KIDINS220, KIF15, KIF18A, KIF18B, KIF20B, KIF22, KIF2C, KLF16, KLF5, KLF6, KMT2A, KMT2C, KMT2D, KNL1, KNTC1, KPNA2, KRAS, KRT18, LAMTOR1, LAMTOR3, LAMTOR4, LARP1, LARS2, LASP1, LATS2, LCMT1, LCN6, LCN8, LDB1, LDLR, LDLRAP1, LEMD2, LENG1, LENG8, LIAS, LIG3, LIG4, LIMS1, LIN28B, LIN54, LIPT1, LMNA, LMO2, LPA, LPAR1, LRP8, LRPPRC, LRRC37A2, LSM5, LTN1, LTV1, LYL1, MAD2L1, MAD2L1BP, MAEA, MAFF, MAGOH, MAML1, MAN1A2, MANF, MAP2K1, MAP2K2, MAP3K7, MAPK1, MAPK14, MAPKAP1, MAPRE1, MARK2, MAST2, MAT2A, MAU2, MAX, MBD2, MBD3, MBD6, MBNL1, MBTD1, MBTPS1, MBTPS2, MCL1, MCM10, MCMBP, MCPH1, MCRS1, MCTS1, MDC1, MDM2, MDM4, MECOM, MECR, MED1, MED10, MED12, MED13, MED13L, MED14, MED15, MED16, MED18, MED19, MED20, MED21, MED23, MED24, MED25, MED27, MED28, MED31, MED7, MED9, MEF2B, MEF2C, MEF2D, MEN1, MEPCE, MET, METAP1, METAP2, METTL1, METTL14, METTL17, METTL23, METTL3, MFN2, MGAT2, MGRN1, MIB1, MICOS10, MIMS1, MIOS, MIPEP, MIS12, MITF, MKLN1, MLLT1, MLST8, MMGT1, MNT, MOB4, MON2, MPDU1, MPHOSPH8, MPI, MPPE1, MPRIP, MRE11, MRM2, MRM3, MRPL12, MRPL13, MRPL14, MRPL15, MRPL16, MRPL17, MRPL18, MRPL20, MRPL23, MRPL24, MRPL28, MRPL3, MRPL30, MRPL32, MRPL33, MRPL34, MRPL37, MRPL38, MRPL39, MRPL4, MRPL40, MRPL44, MRPL47, MRPL48, MRPL49, MRPL51, MRPL52, MRPL53, MRPL54, MRPL55, MRPL57, MRPL58, MRPL9, MRPS10, MRPS11, MRPS12, MRPS14, MRPS17, MRPS18B, MRPS18C, MRPS2, MRPS23, MRPS24, MRPS25, MRPS27, MRPS28, MRPS30, MRPS31, MRPS35, MRPS5, MRPS6, MRPS7, MSI2, MSL1, MSL3, MSN, MSTO1, MTA2, MTERF3, MTERF4, MTF1, MTFMT, MTG1, MTG2, MTHFD1, MTMR6, MTMR9, MTPAP, MTSS1, MTX2, MVD, MVK, MYB, MYBBP1A, MYBL2, MYBPC3, MYCN, MYEOV, MYH9, MYL12A, MYO10, MYO1H, MYO9B, MYOD1, MYRF, MYT1, MZT1, MZT2A, NAA20, NAA25, NAA35, NAA40, NABP2, NAF1, NAMPT, NAPA, NAPG, NARS2, NAV2, NBAS, NBEAL1, NBN, NCAPD3, NCAPG2, NCAPH2, NCDN, NCKAP1, NCKAP1L, NCLN, NCOA4, NCOA5, NCOA6, NDC1, NDE1, NDUFA1, NDUFA10, NDUFA11, NDUFA2, NDUFA3, NDUFA6, NDUFA8, NDUFAB1, NDUFAF1, NDUFAF3, NDUFAF4, NDUFAF5, NDUFB10, NDUFB11, NDUFB2, NDUFB3, NDUFB4, NDUFB5, NDUFB6, NDUFB7, NDUFB8, NDUFB9, NDUFC1, NDUFC2, NDUFS1, NDUFS2, NDUFS5, NDUFS8, NDUFV1, NDUFV2, NEDD9, NEK1, NELFA, NEUROD1, NF2, NFE2L2, NFIB, NFKB1, NFKB2, NGDN, NGLY1, NHLRC2, NIBAN2, NIPBL, NKAPD1, NME6, NMNAT1, NMT1, NOC2L, NOL7, NOL8, NOLC1, NOM1, NONO, NOP9, NOPCHAP1, NOSIP, NPAS4, NPAT, NPC1, NPM1, NPRL2, NR2C2AP, NRBP1, NRDC, NRP2, NSFL1C, NSL1, NSMCE1, NSMCE2, NSMCE3, NSMCE4A, NSRP1, NSUN4, NSUN5, NUBP1, NUCLEOLIN, NUDCD3, NUDT8, NUMA1, NUP107, NUP153, NUP155, NUP160, NUP42, NUP50, NUP58, NXT1, ODR4, OGA, OGDH, OR2T2, OR2T33, OR4M2, OR5AU1, ORC1, ORC2, ORC4, ORC5, OS9, OSBP, OSBPL9, OST4, OSTC, OXSM, OXSR1, P2RX2, P2RY6, PABIR1, PABPC1, PACS1, PAICS, PAK2, PAK4, PANK3, PAPOLA, PAPSS1, PAQR4, PARD3, PARD6B, PARN, PAX3, PAX5, PAX8, PBRM1, PC, PCGF3, PCM1, PCNT, PCNX3, PCYT1A, PDCD5, PDCD6, PDCD6IP, PDCL, PDCL3, PDE12, PDE4DIP, PDGFRA, PDGFRB, PDS5A, PDS5B, PDXK, PEA15, PEDS1, PELO, PET117, PEX10, PEX12, PEX13, PEX19, PEX26, PEX6, PFAS, PFDN1, PFDN4, PFDN5, PFN1, PGAM1, PGCKA1, PGD, PGM3, PHACTR4, PHF2, PHF23, PHIP, PHOX2A, PI4KB, PIAS4, PICALM, PIGH, PIGW, PIK3C3, PIK3CA, PIK3CB, PIK3CD, PIK3R1, PIK3R2, PILRA, PIM2, PINX1, PITRM1, PKD1, PKM, PKMYT1, PKN2, PKNOX1, PMM2, PMVK, PNKP, PNPT1, POLD4, POLE4, POLR1E, POLR1G, POLR1H, POLR3D, POLRMT, POMP, POP1, POP4, POP7, POT1, POU2AF1, PPA1, PPA2, PPARG, PPAT, PPCDC, PPCS, PPIAL4A, PPIE, PPIH, PPIL1, PPIL2, PPIP5K2, PPM1D, PPM1G, PPM1J, PPME1, PPP1CA, PPP1CB, PPP1CC, PPP1R12A, PPP1R15B, PPP1R7, PPP2CA, PPP2R1A, PPP2R2A, PPP2R3C, PPP2R5C, PPP4R2, PPP6C, PPP6R3, PQBP1, PRAMEF20, PRDM1, PRDM10, PRDX1, PRELID3B, PREX1, PRKAR1A, PRKCI, PRKRA, PRKRIP1, PRORP, PRP4K, PRPF18, PRPF39, PRPS1, PRR12, PRRC2C, PRUNE1, PSMB1, PSMB5, PSMB7, PSMC1, PSMC4, PSME3, PSMG1, PSMG2, PSTK, PTAR1, PTBP1, PTCD1, PTCD3, PTDSS1, PTGES3, PTK2, PTMA, PTP4A1, PTP4A2, PTPA, PTPMT1, PTPN1, PTPN11, PTPN23, PWP1, PXN, PYM1, PYROXD1, QKI, QRICH1, QRSL1, RAB10, RAB13, RAB1A, RAB21, RAB35, RAB6A, RAB7A, RABGEF1, RABIF, RAC1, RAD1, RAD23B, RAD50, RAD51, RAD51B, RAD9A, RAF1, RANBP3, RANBP9, RAPGEF1, RAPGEF6, RAPGEFL1, RAPH1, RARG, RARS2, RASGRP2, RB1CC1, RBBP7, RBBP8, RBFA, RBFOX2, RBIS, RBM10, RBM15, RBM18, RBM27, RBM33, RBM34, RBM38, RBM4, RBM42, RBM47, RBM4B, RBM5, RBMX, RBPJ, RBSN, RBX1, RC3H1, RCL1, RCOR1, RDM1, RELA, RELB, RER1, REST, REV3L, REXO1, REXO2, RFC1, RFC4, RFK, RGP1, RHEB, RHOA, RHOC, RHOQ, RHPN1, RIC1, RIC8A, RICTOR, RIMBP3, RING1, RINT1, RMI1, RMI2, RMND1, RMND5A, RNASEH2A, RNASEH2B, RNASEH2C, RNF139, RNF146, RNF168, RNF20, RNF25, RNF31, RNF4, RNF8, ROCK1, RPAP3, RPF1, RPIA, RPL22, RPL22L1, RPL28, RPL30, RPL35A, RPL36A, RPL36AL, RPL39, RPN2, RPP25L, RPP38, RPRD1B, RPRD2, RPS19BP1, RPS21, RPS5, RPS6KA1, RPS6KA3, RPUSD4, RRAGA, RRAGC, RREB1, RRP1, RRP7A, RRP9, RSU1, RTEL1, RTF2, RTL8B, RTRAF, RTTN, RUNX1, RXRA, S100A2, SACK1H, SAFB, SAMD4B, SAMM50, SAR1A, SARS2, SATB2, SBNO2, SCAF8, SCAP, SCD, SCNM1, SCO1, SCO2, SDAD1, SDC1, SDHA, SDHB, SDHC, SEC16A, SEC23B, SEC23IP, SEC61B, SEC61G, SEC62, SEC63, SECISBP2, SEPHS2, SEPSECS, SETD1A, SETD1B, SETD5, SETDB1, SF3B6, SFSWAP, SGCA, SGF29, SGO1, SGO2, SH3GL1, SHOC2, SIN3A, SINHCAF, SIPA1, SIVA1, SKA1, SKA3, SKIC2, SKIC3, SKP2, SLBP, SLC16A1, SLC16A3, SLC19A1, SLC20A1, SLC25A1, SLC25A19, SLC25A26, SLC25A28, SLC25A3, SLC25A37, SLC25A46, SLC2A1, SLC30A9, SLC33A1, SLC35A3, SLC35B1, SLC35B2, SLC38A2, SLC39A1, SLC3A2, SLC4A7, SLC5A3, SLC7A1, SLC7A5, SLF1, SLTM, SMAD7, SMARCA2, SMARCA4, SMARCA5, SMARCAL1, SMARCB1, SMARCD1, SMARCD2, SMARCE1, SMC5, SMC6, SMCHD1, SMG7, SMPD4, SNAI2, SNAP23, SNRNP40, SNRNP48, SNRPA, SNRPB2, SNUPN, SNX17, SOCS3, SOD2, SOS1, SOX10, SOX2, SOX5, SOX9, SP1, SPATA31A6, SPDEF, SPI1, SPICE1, SPINT2, SPRR2G, SPRTN, SPTLC2, SPTSSA, SQLE, SQSTM1, SRC, SRCAP, SRD5A3, SREBF1, SREK1, SRF, SRFBP1, SRM, SRP19, SRP9, SRPK1, SRPRA, SRPRB, SRRM2, SRRT, SRSF4, SSB, SSH2, SSR2, STAG1, STAG2, STAMBP, STAT3, STAT5B, STEAP3, STEEP1, STIL, STK11, STMN1, STN1, STRAP, STRIP1, STT3A, STT3B, STUB1, STX18, STX4, STXBP3, SUB1, SUCLA2, SUCLG1, SUCO, SUDS3, SUGP1, SUGT1, SULT2B1, SUMO2, SUPT20H, SUPT3H, SUPT4H1, SUPT7L, SURF4, SURF6, SYK, SYT12, SYVN1, TACC3, TADA1, TADA2B, TAF1, TAF10, TAF1A, TAF1B, TAF1D, TAF2, TAF3, TAF4, TAF5L, TAF6L, TAF8, TAF9B, TAPT1, TASOR2, TBC1D10B, TBCA, TBCE, TBL1XR1, TBP, TBX10, TBX2, TBX3, TCF12, TCF3, TCF7L2, TCOF1, TDP2, TEAD1, TEAD3, TECR, TEDC1, TEDC2, TEN1, TERF1, TESMIN, TEX10, TFAP2A, TFAP2B, TFAP2C, TFAP4, TFB2M, TFDP1, TFIP11, TFRC, TGFBRAP1, TGIF1, TGS1, THAP1, THAP11, THAP12, THAP3, THG1L, THOC5, THOC6, TIAL1, TIMM17A, TIMM22, TIMM23, TIMM29, TIMM9, TIMMDC1, TIPARP, TIPIN, TKT, TLK2, TLN1, TM2D2, TM9SF3, TMED10, TMED2, TMEM147, TMEM161B, TMEM165, TMEM167A, TMEM242, TMEM278, TMEM41B, TMEM52, TMEM82, TMX2, TNFAIP3, TNFRSF12A, TNPO1, TNRC18, TNS3, TOE1, TOMM70, TOP1, TOP1MT, TOPBP1, TP53, TP53BP1, TP53BP2, TP53RK, TP63, TPI1, TPK1, TPRKB, TRA2B, TRABD, TRAF2, TRAF7, TRAPPC13, TRAPPC2L, TRIM33, TRIM37, TRIO, TRIP13, TRIR, TRIT1, TRMT10C, TRMT5, TRMT6, TRMT61A, TRNAU1AP, TRPM7, TRPS1, TSC1, TSC2, TSEN2, TSEN34, TSG101, TSLIG1, TSLIG2, TSLIG3B, TSPAN31, TSR3, TTC4, TTC7A, TTF1, TTF2, TTI2, TTK, TUBA1B, TUBA1C, TUBB2A, TUBB4B, TUBD1, TUBE1, TUBGCP6, TWNK, TXNDC17, TXNRD1, TYMS, UAP1, UBA5, UBA52, UBA6, UBALD1, UBALD2, UBAP1, UBC, UBE2C, UBE2D3, UBE2G2, UBE2H, UBE2J1, UBE2K, UBE2L3, UBE2N, UBE2O, UBE2Q1, UBE2S, UBE2T, UBE2Z, UBE3A, UBIAD1, UBQLN1, UBR4, UFC1, UFL1, UFM1, UFSP2, UGCG, UMPS, UNC50, UPK1A, UQCR10, UQCRB, UQCRC1, UQCRC2, UQCRFS1, URB2, UROD, UROS, USE1, USP1, USP14, USP37, USP38, USP39, USP7, USP8, USP9X, UTP11, UTP14A, UTP18, UTP23, UTP25, UVRAG, UXS1, VAC14, VAPA, VARS2, VBP1, VCF2, VCL, VCPIP1, VDAC1, VEZT, VHL, VIRMA, VMA21, VMA22, VMP1, VPS16, VPS18, VPS26A, VPS33A, VPS36, VPS37A, VPS39, VPS45, VPS4A, VPS4B, VPS50, VPS52, VPS53, VPS54, VPS8, VRK1, WAC, WAPL, WARS2, WASF2, WASHC3, WASHC4, WASHC5, WASL, WDR1, WDR24, WDR25, WDR26, WDR33, WDR4, WDR44, WDR46, WDR48, WDR59, WDR62, WDR7, WDR70, WDR73, WDR83, WDR89, WNK1, WRN, WSB1, WSB2, WTAP, WWTR1, XPO4, XPR1, XRCC2, XRCC4, XRN1, XYLT2, YAP1, YBX1, YEATS2, YIF1A, YIPF5, YIPF6, YJU2B, YME1L1, YPEL5, YTHDC1, YTHDF2, YY1, ZBTB17, ZBTB18, ZBTB35, ZBTB7A, ZBTB7B, ZC3H13, ZC3H18, ZC3H7A, ZCCHC9, ZCRB1, ZEB1, ZEB2, ZER1, ZFAND5, ZFAT, ZFP36L1, ZFP36L2, ZFPM1, ZFR, ZFX, ZMIZ1, ZMYND8, ZNF217, ZNF236, ZNF318, ZNF335, ZNF407, ZNF511, ZNF559, ZNF574, ZNF593, ZNF622, ZNF674, ZNF687, ZNF728, ZNF74, ZNF789, ZNF793, ZNFX1, ZNG1E, ZNHIT1, ZNHIT3, ZNHIT6, ZW10, ZWILCH, ZWINT
Column: 43018_2024_789_MOESM5_ESM.xlsx-Table_S7-Genes; 43018_2024_789_MOESM12_ESM.xlsx-Figure_7F-Model; 43018_2024_789_MOESM20_ESM.xlsx-Exp_Figure_7A-model; 43018_2024_789_MOESM22_ESM.xlsx-A_B-Model

Genes (105): ACSL3, AKT2, APC, ATIC, ATP1A1, ATRX, BCL6, BLM, BRCA1, BRCA2, CBFB, CCNC, CCND1, CCND2, CCND3, CCNE1, CD79B, CDK4, CDK6, CDX2, CEBPA, CEP43, COX6C, CRTC3, CTNNA1, CTNNB1, DAXX, DDX5, DICER1, DROSHA, EBF1, ELL, EP300, ERBB2, ERBB3, ERCC3, ERCC4, ESR1, EXT1, FANCG, FBXO11, FEN1, FIP1L1, FOXA1, FUBP1, FUS, GATA3, GMPS, ITGAV, JUN, KDSR, KEAP1, KMT2D, KRAS, LMNA, LMO2, MAPK1, MAX, MDM2, MED12, MITF, MYB, MYH9, NFE2L2, NFKB2, NONO, NPM1, PABPC1, PAX5, PAX8, PDGFRA, PICALM, PIK3CA, POT1, POU2AF1, PPP2R1A, PPP6C, PRDM1, PTPN11, QKI, RAC1, RAD51B, RBM10, RBM15, RUNX1, SDHB, SDHC, SETD1B, SH3GL1, SMARCA4, SMARCB1, SMARCD1, SOX2, STAG1, STAT3, STAT5B, STIL, SYK, TCF3, TOP1, TP53, TSC2, USP8, WRN, WWTR1
Column: 43018_2024_789_MOESM5_ESM.xlsx-Table_S9-Unnamed_0

Genes (8): CDK4, CDK6, EGFR, ERBB2, ESR1, IGF1R, MDM2, PIK3CA
Column: 43018_2024_789_MOESM5_ESM.xlsx-Table_S13-Drug_Target

Genes (238): ABCB4, ABCG5, ABL1, ACHE, ADA2, ADRA1A, ADRA1B, ADRA2B, ADRA2C, AGER, AKT1, ALDH3B2, ALK, ANO1, AR, ATM, ATP12A, AURKA, AVPR1A, AXL, BCL2L1, BCL2L2, BIRC2, BRAF, BRD2, BRD4, BTK, C5, CACNA1I, CACNA2D1, CALCRL, CAV1, CCR5, CD19, CD22, CD33, CD38, CD3E, CD52, CD79B, CDK2, CDK4, CDK5, CDK6, CDK7, CDK9, CFB, CHRM1, CHRM3, CHRNA3, CHRNA4, CIZ1, CLPP, COMT, CREBBP, CSF1R, CTNNB1, CXCR2, CYP2C9, CYP2E1, CYP3A4, CYSLTR1, DDC, DHFR, DHODH, DLL3, DNMT1, DOT1L, DPP4, DPP9, DRD2, DRD3, DRD4, EEF2, EGFR, EPOR, ERBB2, ERBB3, ERBB4, ESR1, ESR2, F2, FAAH, FASN, FCGR3A, FDPS, FGFR1, FGFR2, FLT3, FNTA, GABRB1, GABRB3, GABRE, GABRG1, GABRP, GART, GATA1, GBA1, GDF11, GLP1R, GLP2R, GPR35, GRIN2C, HCAR2, HCN1, HDAC1, HDAC2, HDAC3, HDAC4, HMGCR, HRH3, HTR1A, HTR1F, HTR7, IFNG, IGF1, IGF1R, IL1R1, IL2RA, IL3RA, IL4R, IL6R, IMPDH1, INSR, ITGA4, ITGAL, JAK2, JAK3, KCNMA1, KCNQ5, KDM1A, KDR, KEAP1, KIF11, KIT, KRAS, LANCL2, LDHA, LPAR1, LRRC15, MALT1, MAP2K1, MAP2K2, MAPK14, MARCKS, MC2R, MDM2, MERTK, METAP1, MPL, MTOR, MUC1, NFE2L2, NFKB1, NLRP3, NOD2, NPC1L1, NR1H4, NR3C1, NTRK2, NXF1, OPRM1, PADI4, PARP1, PCSK9, PDCD1, PDE3B, PDE5A, PDGFB, PDGFRA, PDGFRB, PGK1, PIK3CA, PIK3CB, PIK3CD, PLK1, PPARG, PPARGC1A, PPAT, PRKCB, PTGS1, RARA, REN, RET, RIGI, RIPK1, RNF43, ROCK1, RRM1, RXRA, RXRB, RYR1, S100A9, S1PR1, SERPINC1, SLC10A2, SLC12A3, SLC19A3, SLC22A11, SLC22A12, SLC22A6, SLC22A8, SLC22A9, SLC51A, SLC6A4, SMO, SNCA, SPPL3, SQLE, SRC, SRD5A1, SST, SSTR1, SSTR2, SSTR3, TGFB1, TGFBR2, TNFRSF17, TNFSF10, TNFSF13, TNFSF13B, TOP1, TOP2A, TP53, TPO, TRHR, TSPO, TXNRD1, TYMS, UMPS, UROS, USP21, VDR, VEGFA, VIM, WEE1, XIAP, XPO1
Column: 43018_2024_789_MOESM5_ESM.xlsx-Table_S15-Unnamed_0

Paper: PMC11358024 (part 2 of 5)
